Paper: PMC8817108
Gene lists read by software from the paper's tables and supplementary files (Rummagene). Names were converted to human gene symbols, whatever the organism studied; row order is not kept.

Column: 8168988.f3.xls-WP_WNT_SIGNALING-Unnamed_1
Caption: Table S2: detailed rank-ordered gene list for all features in the WP_WNT_SIGNALING dataset  Click here for additional data file
Genes (108): APC, AXIN1, CAMK2A, CAMK2B, CAMK2D, CAMK2G, CCND1, CCND2, CCND3, CER1, CHD8, CSNK1A1, CSNK1A1L, CSNK1E, CSNK2A1, CSNK2A2, CSNK2B, CTBP1, CTBP2, CTNNB1, CTNNBIP1, DAAM1, DKK1, DKK2, DKK4, DVL1, DVL2, DVL3, FOSL1, FRAT1, FRAT2, FZD1, FZD10, FZD2, FZD3, FZD5, FZD6, FZD7, FZD8, FZD9, GPC4, GSK3B, INVS, JUN, KREMEN1, LEF1, LRP5, LRP6, MAP3K7, MAPK8, MAPK9, MYC, NFATC1, NFATC2, NFATC3, NFATC4, NKD1, NKD2, NLK, NOTUM, PLAU, PLCB1, PLCB2, PLCB3, PLCB4, PORCN, PPP3CA, PPP3CB, PPP3CC, PPP3R1, PPP3R2, PRICKLE1, PRICKLE2, PRKCA, PRKCG, RAC1, RHOA, ROCK2, ROR1, ROR2, RYK, SENP2, SERPINF1, SFRP1, SFRP2, SFRP5, SOST, TCF7, TCF7L1, TCF7L2, VANGL1, VANGL2, WIF1, WNT1, WNT10A, WNT10B, WNT11, WNT16, WNT2, WNT2B, WNT3, WNT3A, WNT4, WNT5A, WNT5B, WNT6, WNT7A, WNT7B
